Source: Rummagene, which extracts columns of genes from supplementary tables. Genes are given as human symbols even where the study used another organism, and not in the table's order.

Genes (14): ABCB11, CAMK2B, CDKAL1, CPO, FOXA2, GCK, GCKR, GLIS3, HKDC1, KANK1, MTNR1B, PSMD3, RFX6, SLC30A8
Column: 125_2023_6065_MOESM1_ESM.pdf-39-GENE

Paper: PMC10904416
